Paper: PMC11665999
Source: Rummagene, which extracts columns of genes from supplementary tables. Genes are given as human symbols even where the study used another organism, and not in the table's order.

Column: pone.0313770.s001.xlsx-Plasma-exposure
Genes (726): GP6, IFNAR1, BPIFA2, ASIP, NMB, FAH, NAAA, CD59, FCN3, RNASE3, IL16, F13B, ACE, EVA1C, DUT, DPT, EGF, NAGPA, PREP, PCBD1, TGFB1, CA10, EMILIN3, GLTPD2, CD300C, BPIFB1, ACHE, SEMA4D, RARRES1, IL7, COL15A1, FAM3D, SIRPA, B3GAT3, LBP, TNFRSF19, IL17RB, PI3, ADAM19, LGMN, IL1R2, GFRAL, GPNMB, DKK1, ITIH2, TIMP3, TIRAP, PLA2G2A, ENTPD1, PTN, PSG3, PF4V1, POGLUT1, PEBP1, FCRL1, PDGFRB, NT5C, BST1, VSIR, SPON1, CCN5, KYAT3, TIE1, KLK8, MAPK13, CRLF1, CDCP1, LILRA5, NEGR1, PRCP, PDCD5, FSTL1, SCARF2, ADH4, CAPG, DNER, LANCL1, POFUT3, SEMA3E, RECQL, MANF, RRM2B, LGALS3BP, SPATA20, FCN1, NTM, PRXL2A, EPHA2, CFH, LAMC2, CCN4, NQO2, ERAP2, IL23R, GHR, NPTXR, TGFBI, C1QC, CA8, PSMB1, LRP8, TIMP4, TREML1, CFHR5, TEPSIN, LILRB5, CRTAM, CCL14, OAF, LRRC15, EPHB2, SERPINF2, ADAM22, LGALS2, RGMB, NID2, OXT, IFNLR1, HSD17B14, SERPINA3, VWC2, SRL, SPOCK2, NCAM2, CRELD1, CCL15, ENPP5, PLAUR, TEK, TFF1, RNASE1, SELL, KLRB1, ADM, C4BPA, IL12RB2, CCL16, DKK2, GNRH2, PDIA3, REG1A, CNTN4, SHMT1, DSG2, PPT1, PTPRU, RELT, LYVE1, PDGFD, PSAPL1, S100A7, TNFRSF6B, SPON2, DEFB1, ERLEC1, PTGR1, PCSK9, GNMT, CCDC126, FABP1, PROK2, GRAMD1C, LILRA3, NLGN2, ENPP7, CNTNAP2, GFRA1, RETN, ADGRE2, LY9, ST3GAL6, DKK3, NEO1, CREB3L4, APOL1, GLCE, MANSC4, ERAP1, MMP7, CDON, CBLN4, GP1BA, LRP12, ALDH3A1, QSOX2, TNFRSF10B, MFGE8, SLAMF7, MMP8, DLL1, CBR3, ORM1, IDO1, TAPBPL, FGFBP3, CHRDL2, SMPD1, LILRB1, CNTN2, ARSB, PZP, SIGLEC12, OAS1, TCN2, CRHBP, NPNT, FGL1, APOA5, CDH11, IL36R, RNASE4, NQO1, METTL24, GPC1, AFM, GNLY, PPIL1, CPB2, CD33, CYB5D2, GSTA1, ICAM1, RTN4R, SELPLG, COLEC12, ECH1, PCOLCE, CD48, DEFB104A, SEMA4C, FGF2, C1QL1, AHSG, FCRL4, RPN1, MGAT2, ECM1, ANGPTL1, NELL1, POFUT1, SOD3, BOC, CPNE1, PPA1, SFRP4, EPHB6, MAN1C1, SECTM1, GP5, LECT2, COL18A1, CD7, B4GALT2, CHIT1, GGH, PGM1, REG4, TMEM190, FLRT3, IL1R1, SELP, UGT1A6, IGLL1, CDNF, IL18, SIGLEC7, LPA, PRDX6, TREM1, SNCA, PIGR, LRIG3, PLXNC1, FAM3B, CLN5, CCL3L1, CNTN5, ADAM23, ENDOU, ST6GALNAC6, CLEC11A, MFAP2, MPO, CST4, OLFM1, FLT4, PIP, FTCD, C9, CNTN1, SERPINA11, TNFAIP6, IL1RN, TXNDC15, MTHFS, ROR1, KNG1, SPINK2, SIRPG, TCN1, CXCL6, TMEM132D, ALPP, DCBLD2, MXRA7, CD14, IGFLR1, IGDCC4, ART3, ACP6, OBP2B, VEGFC, CST6, UNC5D, MGP, CTSD, ADAMTS13, FCN2, XXYLT1, WFIKKN2, COCH, BCAN, CA3, IL17RA, CA1, SPINT3, IL27RA, CLEC12A, HIBCH, C1QTNF3, FUT3, PCYOX1, LILRB2, SCARF1, CBLN1, UBASH3B, PCDH9, CST3, GRN, ICAM5, SMOC1, THBS4, CRISP2, F11, FAM20A, POMGNT2, CRP, CD55, HPSE, ADH5, EBI3, SERPINA4, PRSS57, C1orf56, HDGF, ART4, BPI, MSMB, CCL25, PLEKHA7, INPP5B, SEMA5A, MGAT4B, NPTX1, BPNT2, AGT, CPB1, PNLIPRP2, HPGDS, PLA2R1, OLFM2, TIMP2, CD5L, VEGFA, GFRA2, ALPG, APOF, NUDT12, CFI, C7, AFP, TMEM132C, LMNB1, MANEA, IL15RA, APMAP, CLEC3B, CLEC1B, LHB, MAN2B2, HBZ, IL6ST, JAM3, SIGLEC9, RSPO4, IL1RAP, AKR7A2, PLXNA1, S100A4, QPCTL, FMOD, SVEP1, CHST9, FRZB, CSF1, CD300A, OSCAR, FGFR3, MCAM, FUT5, CD274, PDE5A, SFTPB, MMP12, PYY, SHANK3, CLEC4C, PGLYRP2, CNDP1, AOC1, APOA1, PLG, APOB, NTN4, GSTP1, PXDN, FBLN1, DPEP1, CPM, KLK10, HGFAC, CREG1, SERPINE2, CACNA2D3, WFIKKN1, ADIPOQ, ADA2, MMP10, PEAR1, NAGK, B4GALT1, OSMR, NTN1, ASPH, GALP, LGALS4, REG3G, CTSF, CNP, LEPR, LIPN, MAN1A2, TF, CRTAC1, FN1, CSGALNACT2, TYMP, ESD, CD300E, RFESD, SEMA3C, CCL4L1, CRISPLD2, SIGLEC6, ST3GAL1, CFHR4, H6PD, CXCL11, CASP3, GSTM3, VIT, SPINT2, CXCL10, LRPAP1, F7, UST, AP1G2, ZG16B, KLK13, HSPB1, KIAA2013, CPZ, CA6, PAM, CALCOCO2, CST7, SCUBE1, ENTPD5, IL18RAP, FCRL3, MMP9, CTSH, SLITRK3, NMRAL1, SPINK5, AZU1, QDPR, FCGR2B, ISLR2, PIANP, SIGLEC14, DNAJC30, GAA, TMEM132A, ACP1, B3GNT8, NUDT9, PSG4, SERPINF1, IGFBP5, IFI16, PRTN3, IL17RD, AMY2B, DSC2, NOG, HSP90B1, TREML2, ARHGAP1, MANSC1, CEL, ALCAM, CXCL16, CPQ, CCL4, RMDN1, EFEMP1, WARS1, KIAA1549L, NCAM1, PATE4, CST5, CST2, LSAMP, LEAP2, POSTN, ITIH5, CCL5, SPOCK3, GLO1, CHL1, MANBA, PSAP, CFHR1, ANG, NRP1, ATP1B2, GSN, UNC5C, THBS2, FETUB, PLAT, DLK1, ADAM12, TMEM106B, C5, MMP1, VWA2, CCL27, DYNLL2, RAB6B, PRSS22, PKDCC, NRP2, MATN4, CP, CCL18, CRYZ, SPARCL1, DPP7, CLIC5, HPX, EDAR, IL10RB, CPA4, MTRF1L, CTSC, UCMA, CTSB, SHBG, PENK, PDIA5, PCSK1, BTD, C1QTNF5, MIA, FAM171B, B4GALT6, LGALS3, MYORG, CA13, C1RL, CCN2, IGF2R, PGLYRP1, TNFRSF11A, ADH7, GPC5, COL6A1, RSPO3, CKM, LAG3, HP, LRP11, ERO1B, CNTFR, ACP5, VAV1, CD8A, SEMA3G, PDLIM4, NTNG1, DEFA1, UXS1, GDI2, AKR1C1, CROT, APCS, IL5RA, B3GALT6, RIDA, FCRL6, SERPINA1, TPST1, QSOX1, FAM151A, CTRB1, CCL23, FLRT2, IL7R, IL18R1, KDR, IDUA, RNPEP, C3, TPST2, ESAM, RBP4, PPID, CD177, PCOLCE2, GPX7, GKN2, IL12B, CSF2RB, RARRES2, NTRK3, IGFBP7, FKBP7, TYRO3, NCR1, QPCT, B3GLCT, FCER2, CHST12, ISG15, ICOSLG, F10, MBL2, LILRA6, WFDC1, SWAP70, XCL1, GZMM, CPXM1, FCGR3B, CLMP, LMAN2L, CCNH, SULT2A1, RET, POGLUT3, AMY1A, RGMA, LRRC4C, PDCD1LG2, MRC2, SPINK6, SIRPB1, ASPN, HAVCR2, PTHLH, FUT8, GNPTG, CST1, PPIE, CTSS, NFASC, KLK7, PTGFRN, APOH, CYTL1, CBR1, LRRN1, PLXNB2, UROS, RNASE6, AKR1A1, NPW, LGALS9, LCT, LILRA4, NPPB, APOBEC3G, GSTO1, CCL8, RNASE2, GLRX2, HDHD2, CD200R1, ARFIP1, WFDC5, IL11RA, SPINK1, SCG3, PTGDS, TREM2, THSD1, GALNT16, BTNL8, MAPKAPK2, PLAU, ULBP3, HS6ST1, CLPS, AKR1B1
